Gene lists read by software from the paper's tables and supplementary files (Rummagene). Names were converted to human gene symbols, whatever the organism studied; row order is not kept.

Genes (5): BDNF, GAPDH, NTF3, NGF, NTF4
Column: fnbeh-15-685433.nxml--Molecule
Caption: Scientific, Waltham, MA, United States. The specific primers that were used are shown in **Table 2**  Primer sets for real-time PCRGAPDHNGFBDNFNT-3NT-4/5

Paper: PMC8355549
